Paper: PMC3898734
Gene lists read by software from the paper's tables and supplementary files (Rummagene). Names were converted to human gene symbols, whatever the organism studied; row order is not kept.

Column: v1.xml-Table_2-Gene_symbol
Genes (7): TTR PRKAG2 LAMP2 HFE GAA PTPN11 GLA
